Paper: PMC6158809
Gene lists read by software from the paper's tables and supplementary files (Rummagene). Names were converted to human gene symbols, whatever the organism studied; row order is not kept.

Column: 12974_2018_Article_1319.nxml--Primer
Caption: was measured by NanoDrop® ND-1000 (Thermo Fisher Scientific, USA). RNA purity was examined using **2**  Primers for PCRASCCasp1GAPDHHPRTHsp90IL-1βIL-18NLRP3
Genes (5): GAPDH, HPRT1, HSP90AA1, IL18, NLRP3
